Source: Rummagene, which extracts columns of genes from supplementary tables. Genes are given as human symbols even where the study used another organism, and not in the table's order.

Genes (21): ASXL1, CBL, CEBPA, DNMT3A, ETV6, EZH2, IDH1, IDH2, JAK2, KRAS, NRAS, PTPN11, RUNX1, SETBP1, SF3B1, SRSF2, TET2, TP53, U2AF1, WT1, ZRSR2
Column: ijms-26-01162.nxml-Table_4-Unnamed_0

Paper: PMC11817968
